Gene lists read by software from the paper's tables and supplementary files (Rummagene). Names were converted to human gene symbols, whatever the organism studied; row order is not kept.

Genes (9): C5, SUPT20H, C7, C4A, C9, C6, C3, C12orf57, C2
Column: 41467_2024_52168_MOESM4_ESM.pdf-0-C1; 41467_2024_52168_MOESM5_ESM.pdf-0-C1; 41467_2024_52168_MOESM6_ESM.pdf-0-C1; 41467_2024_52168_MOESM7_ESM.pdf-0-C1

Paper: PMC11375126
